Paper: PMC4241993
Gene lists read by software from the paper's tables and supplementary files (Rummagene). Names were converted to human gene symbols, whatever the organism studied; row order is not kept.

Column: ncomms6232.pdf-2-Unnamed_0
Genes (6): CEMIP, CSRP2, GSTM3, PTAFR, TIMP3, UPK2
